Gene lists read by software from the paper's tables and supplementary files (Rummagene). Names were converted to human gene symbols, whatever the organism studied; row order is not kept.

Genes (8): CLIP2, GPR84, HGF, IFNAR2, P2RY10, PHPT1, PXDN, UHRF1
Column: 1471-2407-3-31-S1.txt--gene_symbol
Caption: as being > 3-fold differentially expressed only by the paired-sample t-test are listed in **Additional file 1**  Additional File 1Tab-delimited text file (1 KB) listing the genes >3.0 fold changed in RCC that are identified by the paired-sample t-test with p < 0.03 and are not also identified by the unpaired t-test. Columns include: the Affymetrix probeset ID, the gene symbol, a descriptive title, the genbank accession of the sequence which was used in the design of the probeset, the -log10 p-value of the paired-sample t-test, and the log2 of the ratio of the geometric mean tumor intensity to the geometric mean adjacent normal tissue intensity  Click here for file

Genes (841): AASS, ABAT, ABCA12, ABCA8, ABCB1, ABCC2, ABCC6, ABCG1, ACAD8, ACADSB, ACAT1, ACE2, ACO1, ACOT11, ACOT13, ACOT2, ACOT7, ACOX2, ACP3, ACP5, ACSL5, ACSM3, ACTG2, ADAP2, ADGRE2, ADGRL4, ADGRV1, ADH1C, ADH6, ADI1, ADORA3, AFM, AFP, AGMAT, AGXT, AGXT2, AIFM1, AK3, AKNA, AKR1A1, AKR7A3, ALAD, ALDH1B1, ALDH1L1, ALDH2, ALDH3A2, ALDH4A1, ALDH5A1, ALDH6A1, ALDH7A1, ALDH8A1, ALDH9A1, ALDOB, ALOX5, ALPL, AMN, ANGPT2, ANGPTL3, ANGPTL4, ANK3, ANPEP, ANXA9, AOX1, AP1M2, AP3D1, APEH, APOBEC3G, APOC1, APOE, APOH, APOL1, APOM, AQP1, AQP2, AQP6, ARG2, ARHGAP45, ARHGAP8, ARHGAP9, ARHGDIB, ARL4C, ARL4D, ARRB2, ARSD, ARSF, ASS1, ATP1A1, ATP1B1, ATP6V0A4, ATP6V1B1, ATP6V1G3, AUH, AVIL, AXL, AZGP1, B3GALT2, BAIAP2, BARD1, BBOX1, BCKDHB, BCL11A, BCL11B, BCLAF1, BDH1, BDKRB2, BHLHE41, BHMT, BHMT2, BIN1, BIRC3, BIRC5, BKGD, BMP7, BPHL, BPI, BRCC3, BTD, BTN3A2, BTN3A3, BUB1, C19orf33, C1QA, C1QB, C1QC, C3, C7, CA2, CA4, CA9, CACNA1D, CADM4, CALB1, CALML3, CAPN3, CASP1, CAT, CAV1, CAV2, CCL28, CCL5, CCNB1, CCR5, CD163, CD2, CD36, CD52, CD53, CD70, CD86, CDH13, CDH16, CDH26, CDH4, CDHR5, CDK11B, CDKN1C, CDKN2B, CELF2, CENPF, CEP170, CFD, CGN, CHDH, CHI3L1, CHL1, CHST12, CHST15, CHST6, CISH, CLCNKA, CLCNKB, CLDN10, CLDN2, CLDN8, CLEC2B, CLEC4A, CLIC2, CLIC5, CLN8, CLPB, CLTRN, CNDP1, CNTN3, COCH, COL1A1, COL21A1, COL4A1, COL4A3, COL5A1, COL5A2, COL5A3, COTL1, COX11, CPE, CPN2, CPNE6, CR2, CRABP1, CRHBP, CRIP1, CRIPTO, CRYAA, CRYL1, CRYM, CSDC2, CSF1R, CSPG4, CSTA, CTH, CTSH, CTSS, CTSV, CTSZ, CUBN, CX3CR1, CXCL11, CXCL14, CXCR4, CXCR5, CYFIP2, CYP17A1, CYP24A1, CYP27A1, CYP27B1, CYP2B6, CYP39A1, CYP3A7, CYP4A11, CYP4F12, CYP4F2, CYP4F3, CYP8B1, DAB2, DACH1, DAO, DCLK1, DCN, DCXR, DDC, DDO, DDX42, DEFB1, DEPP1, DHDH, DIO1, DIRAS2, DIRAS3, DLEC1, DLST, DMPK, DMRT2, DNAJC6, DNER, DNMT3L, DNPH1, DOCK2, DPEP1, DPP4, DPP6, DPYS, DTX1, DUSP15, DUSP9, DYRK2, EAF2, ECHS1, ECI2, ECRG4, EDN1, EDNRA, EGF, EGFR, EGLN3, EHD2, EHHADH, ELF5, ELMO1, EMX1, EMX2, ENO2, ENPP3, ENTPD1, EPB41L3, EPCAM, EPHA3, EPHX1, EPHX2, ESM1, ESPN, ESRRG, ETNPPL, EVX1, F11, FABP1, FABP3, FABP5, FABP7, FAM167A, FAM3B, FAM89B, FBP1, FBXO21, FCAMR, FCGR1A, FDX1, FERMT1, FGF1, FGF11, FGF9, FHIT, FHL1, FKBP10, FLRT3, FMO1, FMO4, FMO5, FN1, FOLH1, FOLR1, FOXI1, FSCN1, FTCD, FUT3, FUT6, FXYD2, FXYD5, FYB1, G0S2, G6PC1, GABARAPL1, GABRB3, GADD45A, GALNT11, GALNT3, GAS1, GASK1B, GATA3, GATD3, GATM, GBP2, GBP5, GCH1, GCHFR, GCSH, GDA, GGH, GGT1, GGTLC2, GJA1, GJA4, GJB1, GK, GKAP1, GLDC, GLS, GLYAT, GM2A, GMFG, GNLY, GOT1, GPC3, GPC5, GPD1, GPHN, GPR4, GPT, GPT2, GPX3, GRB14, GREB1, GRHPR, GSTA1, GSTA3, GSTM3, GSTZ1, GZMB, GZMK, H2BC12, HACL2, HADH, HAGH, HAO2, HAPLN1, HCK, HCN3, HEY1, HGD, HIBCH, HILPDA, HK2, HLA-DMB, HLA-DOB, HLA-DPA1, HLA-DPB1, HLA-DQA1, HLA-DQB1, HLA-DRA, HLCS, HNF4A, HOXB6, HPD, HPGD, HRG, HS6ST2, HSD11B2, HSP90AA1, HSPA2, HYAL1, ID3, IFI16, IGF2BP2, IGFBP2, IGFBP3, IGSF11, IGSF6, IKZF1, IL13RA2, IL15RA, IL17RB, IL21R, IL27RA, INHBB, INPP5J, IP6K3, IQGAP2, ISG20, ITGA4, ITGA5, ITGB2, ITPR3, JCAD, KCNAB1, KCNE1, KCNH6, KCNJ1, KCNJ10, KCNJ15, KCNJ16, KCNJ2, KCNJ8, KCNK10, KCNK3, KCNK5, KCNMA1, KCNMB2, KCNN2, KHK, KIF14, KISS1R, KL, KLHL3, KNG1, KNL1, KRT7, KYNU, L1CAM, LAMA4, LAMP1, LAMP3, LAMTOR5, LAPTM5, LAT2, LCP2, LDHB, LGALS1, LGALS9, LHX1, LILRB2, LILRB3, LMNB1, LOC102724197, LOX, LOXL2, LPAR5, LRP2, LRRC2, LRRC41, LRRC8C, LSP1, LST1, LY86, LY96, LZTS1, MACROD1, MAL, MAN1C1, MAOA, MAP1B, MAP3K12, MAP3K20, MAP3K6, MARCKS, MCAM, MCM5, MEN1, MEOX1, MEST, MFSD12, MGAM, MIOX, MME, MMP1, MMP14, MMP24, MNDA, MOCS1, MPPED2, MRAS, MRPL19, MS4A4A, MS4A6A, MS4A7, MSR1, MSRA, MST1, MT1G, MT1H, MT1X, MT2A, MTURN, MUC15, MYCN, MYH8, MYL3, MYO10, MYO1F, MYO6, MYOM2, NAGS, NAPRT, NAT8, NDC80, NDUFS1, NDUFS8, NEDD4L, NETO2, NFE2L3, NKG7, NNMT, NOL3, NOX4, NPHS1, NPHS2, NPL, NPR3, NPTX2, NQO2, NRG1, NUDT1, NUDT4, NUDT6, OAT, OGDH, OLFM4, OPLAH, OR2I1, PAH, PALD1, PALS1, PAPPA, PAPPA2, PARM1, PARVG, PAX2, PBLD, PC, PCBP2, PCCA, PCCB, PCDH12, PCDH9, PCDHB10, PCK1, PCK2, PCP4, PCSK1N, PCSK6, PCYT2, PDE3B, PDGFA, PDHB, PDZK1, PDZK1IP1, PECAM1, PEPD, PFKFB2, PFKP, PHB1, PHGDH, PHKA2, PHYH, PHYHIP, PIK3C2B, PIK3C2G, PIPOX, PKIB, PKN2, PLA2G7, PLA2R1, PLAAT2, PLCL1, PLEK, PLEKHO1, PLG, PLK2, PLOD2, PLP2, PLVAP, PLXDC1, PML, PMP2, PMP22, PNPLA3, POLH, POR, PPARGC1A, PPP1R16B, PPP1R18, PPP1R1A, PPP1R3C, PRC1, PRDM16, PRF1, PRKCE, PROZ, PSCA, PSMB5, PSMB8, PSMB9, PTGER3, PTH1R, PTP4A3, PTPN22, PTPN3, PTPRC, PTPRE, PVALB, PXDN, QDPR, QKI, QPRT, RAB11FIP3, RAB25, RAB29, RAC2, RALGPS1, RASD1, RBP5, RCAN1, RDH11, RENBP, RGCC, RGN, RGS1, RGS3, RGS5, RHCG, RIDA, RNASE6, RNASET2, RNF24, RTP4, RUNX3, S100A2, SAP30, SARDH, SAT2, SCARB1, SCD, SCN3A, SCN7A, SCNN1A, SCNN1B, SDC1, SDC3, SDSL, SELENBP1, SELPLG, SEMA3B, SEMA5B, SEMA6A, SERPINA5, SERPINA6, SERPINH1, SFRP1, SFXN2, SH3GL2, SH3YL1, SHMT1, SIGIRR, SIPA1, SLA, SLAMF8, SLC12A1, SLC12A3, SLC12A6, SLC13A1, SLC13A2, SLC13A3, SLC15A1, SLC15A3, SLC15A4, SLC16A10, SLC16A3, SLC16A5, SLC17A1, SLC1A1, SLC1A3, SLC22A11, SLC22A12, SLC22A2, SLC22A3, SLC22A6, SLC22A7, SLC22A8, SLC23A2, SLC25A10, SLC25A21, SLC25A4, SLC26A4, SLC26A6, SLC26A7, SLC26A9, SLC27A2, SLC27A4, SLC2A2, SLC2A3, SLC34A1, SLC38A1, SLC39A4, SLC3A2, SLC4A1, SLC4A11, SLC4A4, SLC4A7, SLC4A9, SLC5A11, SLC5A2, SLC6A13, SLC6A3, SLC7A13, SLC7A7, SLC7A8, SLC7A9, SLC9A2, SLIT2, SMN1, SNRNP40, SOD2, SORCS1, SORD, SOST, SP100, SPAG4, SPAG5, SPINK1, SPMIP6, SSPN, SSTR2, ST3GAL1, ST6GALNAC2, STAP1, STC2, SUCLG1, SUCLG2, SUCNR1, SUGCT, SULT1C2, SUOX, TACSTD2, TAGLN2, TAP1, TBX3, TCEAL2, TDRD7, TENM2, TFAP2B, TFCP2L1, TGFBI, THEMIS2, TIE1, TIMP1, TINAG, TJP3, TLN2, TLR2, TLR3, TLR7, TM7SF2, TMOD2, TMPRSS2, TMPRSS4, TNFAIP6, TNFAIP8, TNFSF13B, TNNT2, TOP2A, TOX2, TOX3, TPSAB1, TRAF3IP2, TRB, TRD, TREH, TREM2, TRIM6, TRIM63, TRIM9, TRPA1, TRPM3, TRPM6, TSEN15, TSKU, TSPAN12, TSPAN8, TST, TUBB, TXNRD2, TYROBP, UGT1A3, UGT1A4, UGT1A6, UGT1A9, UGT2B28, UMOD, UPB1, UQCRC1, USP2, VCAN, VDR, VEGFA, VNN2, VWF, WDR18, WNK4, WT1, XPNPEP2, XYLT2, ZAP70, ZGPAT, ZNF165
Column: 1471-2407-3-31-S2.txt--Gene_Symbol
Caption: samples. A complete list of the 1,706 differentially expressed probesets can be found in **Additional file 2**  Additional File 2Tab-delimited text file (345 KB) listing all the probesets > 3.0 fold changed in RCC that are identified by the unpaired t-test with p < 0.03. Columns include: the Affymetrix probeset ID, the genbank accession of the sequence which was used in the design of the probeset, the gene symbol, a descriptive title, the cytologic map position of the gene, the unigene cluster ID, the gene ontology biological process ID, the gene ontology cellular component ID, the gene ontology molecular function ID, the -log10 p-value of the paired-sample t-test, the log2 of the ratio of the geometric mean tumor intensity to the geometric mean adjacent normal tissue intensity, whether the probeset had a paired t-test p < 0.03, whether there are multiple probesets with sequence-specific hybridization for this unigene cluster, whether any additional probesets are < 3.0 fold changed or have a t-test p > 0.03 (column labeled "heterogeneous"), and whether the average fold-change and t-test p-value meet our criteria for differential expression (column labeled "kept in final list")  Click here for file

Genes (242): AASS, ABCB1, ABCC6, ABCG1, ACOT11, ACOT7, ACSL5, ACSM3, ADAP2, ADGRE2, ADGRV1, ALDH1B1, ALDH3A2, ALDH7A1, ALDOB, ALOX5, ANGPT2, ANGPTL3, ANK3, AOX1, AP3D1, AQP1, ARG2, ARHGAP8, ARHGAP9, ARL4C, ARSD, ATP1A1, ATP1B1, AVIL, BAIAP2, BCL11A, BCL11B, BCLAF1, BHLHE41, BHMT, BIN1, BRCC3, BTD, BTN3A3, CACNA1D, CASP1, CCL28, CCL5, CCNB1, CD163, CD52, CDH26, CDHR5, CDK11B, CDKN1C, CELF2, CENPF, CEP170, CGN, CHST12, CISH, CLN8, COL1A1, COL4A1, COL4A3, COL5A1, COL5A3, COX11, CTSS, CXCL11, CXCR5, CYP2B6, CYP3A7, DAB2, DACH1, DCN, DDX42, DEPP1, DMPK, DNAJC6, DNPH1, DPP4, DPP6, DYRK2, EDN1, EDNRA, EGFR, ENTPD1, EPB41L3, EPHA3, FABP3, FABP5, FAM89B, FCGR1A, FHL1, FN1, FOLH1, FUT6, FXYD2, FXYD5, FYB1, GABRB3, GATD3, GJA4, GK, GKAP1, GLS, GM2A, GNLY, GPHN, GRHPR, HACL2, HAPLN1, HCN3, HLA-DPA1, HLA-DQA1, HLA-DQB1, HLA-DRA, HLCS, HOXB6, HSP90AA1, IFI16, IGF2BP2, IKZF1, IL27RA, ISG20, ITPR3, JCAD, KCNAB1, KCNJ15, KCNJ16, KCNJ2, KCNJ8, KYNU, LAMA4, LAMP1, LAMTOR5, LAT2, LCP2, LDHB, LILRB2, LILRB3, LRRC2, LRRC41, LST1, LZTS1, MAOA, MAP1B, MAP3K12, MAP3K20, MARCKS, MCAM, MCM5, MEN1, MFSD12, MMP14, MMP24, MPPED2, MS4A4A, MS4A6A, MS4A7, MTURN, MYO10, NDUFS1, NDUFS8, NEDD4L, NFE2L3, NPL, NRG1, NUDT4, NUDT6, PALS1, PAPPA2, PAX2, PCBP2, PDE3B, PDGFA, PDHB, PECAM1, PHB1, PHGDH, PHKA2, PKIB, PKN2, PLA2R1, PLEK, PLOD2, PLXDC1, PML, POLH, PSMB5, PTGER3, PTP4A3, PTPRC, PTPRE, PXDN, QDPR, QKI, RAB11FIP3, RAB29, RNASET2, RNF24, RUNX3, SAP30, SCD, SCNN1A, SDC1, SEMA6A, SHMT1, SLA, SLAMF8, SLC12A6, SLC15A1, SLC15A4, SLC16A3, SLC16A5, SLC22A7, SLC2A3, SLC4A4, SLC4A7, SLC6A13, SLC9A2, SOD2, SP100, SSPN, SSTR2, STC2, SUCLG2, TAGLN2, TBX3, TDRD7, THEMIS2, TNFAIP8, TOP2A, TPSAB1, TRAF3IP2, TRB, TRIM9, TRPA1, TRPM3, TSEN15, TSPAN12, TXNRD2, UPB1, VEGFA, XYLT2
Column: 1471-2407-3-31-S3.txt--Gene_Symbol
Caption: least one probeset does not show evidence of differential expression can be found in **Additional file 3**  Additional File 3Tab-delimited text file (196 KB) listing all the probesets that map to a unigene cluster for which there is at least one probeset with a > 3.0 fold change in RCC and an unpaired t-test with p < 0.03 and at least one additional probeset with a < 3.0 fold change or t-test p > 0.03. Columns include: the Affymetrix probeset ID, a descriptive title, the gene symbol, the cytologic map position of the gene, the genbank accession of the sequence which was used in the design of the probeset, the unigene cluster ID, the gene ontology biological process ID, the gene ontology cellular component ID, the gene ontology molecular function ID, the -log10 p-value of the paired-sample t-test, the log2 of the ratio of the geometric mean tumor intensity to the geometric mean adjacent normal tissue intensity, whether the probeset has a > 3.0 fold change in RCC and an unpaired t-test with p < 0.03  Click here for file

Paper: PMC317310
